Source: Rummagene, which extracts columns of genes from supplementary tables. Genes are given as human symbols even where the study used another organism, and not in the table's order.

Genes (8): YTHDF2, METTL3, YTHDC1, CD38, YTHDF1, METTL14, CD34, IL3RA
Column: main.nxml--Gene_name

Paper: PMC11068957
